Paper: PMC13783555
Source: Rummagene, which extracts columns of genes from supplementary tables. Genes are given as human symbols even where the study used another organism, and not in the table's order.

Column: v1.xml-Table_1-Target_gene
Genes (44): ADGRV1, ARX, ATP1A2, CACNA1E, CACNG8, CNGA3, DPP6, EPHA5, ERO1B, FOS, FOSB, FXYD2, GCK, GHRL, GPM6A, HCN1, IAPP, INS, IRX1, IRX2, ISL1, KCNA6, KCNJ11, KCNK16, KCNK17, KCNMB1, KCNN3, NEUROG3, NNAT, NOTCH1, NRXN1, PAX5, PAX6, PDE1A, SIX2, SLC30A8, SLC8A3, SST, SYT11, SYT12, SYT2, SYT4, SYT5, TRPC4

Column: v1.xml-Table_3-Gene_ID
Genes (10): ARX, ERO1B, GCK, GHRL, INS, ISL1, NEUROG3, SST, TPH1, TXNIP

Column: 13287_2026_5247_MOESM2_ESM.pdf-13-Unnamed_0
Genes (14): ALDH3B1, CEBPA, CEL, CYP27A1, CYP2W1, CYP4V2, CYP51A1, CYP8B1, DHRS11, FABP1, FUT2, HSD3B1, LPGAT1, PIP5K1B

Column: 13287_2026_5247_MOESM2_ESM.pdf-14-p-value
Genes (10): BNIP5, CASP1, CASP10, CASP5, G0S2, NOX1, PRDM1, TNFRSF1B, TNFSF10, TXNIP
